Paper: PMC6530235
Gene lists read by software from the paper's tables and supplementary files (Rummagene). Names were converted to human gene symbols, whatever the organism studied; row order is not kept.

Column: BMRI2019-4039472.nxml--Primers
Caption: (Actb) gene [29]. The human primers were purchased from Dharmacon Inc. (Lafayette, CO, USA) (**Table 1**)  Sequences of the primers used for RT-qPCRMMP-1MMP-2MMP-3MMP-9MMP-13ADAMTS-4ADAMTS-5
Genes (5): MMP9, MMP2, MMP3, ADAMTS5, MMP13
